Paper: PMC11683281
Source: Rummagene, which extracts columns of genes from supplementary tables. Genes are given as human symbols even where the study used another organism, and not in the table's order.

Column: mmc4.xlsx-Sheet1-Unnamed_3
Genes (55): ATXN2 BACH2 BCL2L11 BLTP1 BSN CACNA1S CCR6 CD226 CD40 CD44 CLEC16A CLNK COL11A2 CTLA4 CXCR5 ELMO1 FAP FCRL3 FOXP1 GSDMB HLA-DPB1 HLA-DQA2 IL10 IL12RB2 IL21R IL2RA IL7R INAVA IRF5 IRF8 MICB MMEL1 MUC21 NAB1 NFKB1 NKX2-3 OLIG3 PRXL2B PSMG1 PUS10 RAD51B RNF123 RPS26 SH2B3 SOCS1 STAT4 SYNGR1 TIMMDC1 TNFRSF1A TNFSF4 TREH TTC34 TYK2 WDFY4 ZPBP2
